Paper: PMC2996964
Source: Rummagene, which extracts columns of genes from supplementary tables. Genes are given as human symbols even where the study used another organism, and not in the table's order.

Column: 1471-2164-11-219.nxml--Gene
Caption: the zebra finch assembly and targeted BAC sequencing (Balakrishnan et al. in review, GenBank: AC1924**3**)  Expression of zebra finch MHC genes in seven different tissues expressed as number of transcripts per million (TPM) [57]TUBBTRIM7.2TRIM39TRIM27IiClass ICIITACD1ABRD2B2MLibrary size
Genes (7): B2M, BRD2, CD1A, CIITA, TRIM27, TRIM39, TUBB
